Paper: PMC8293748 (part 2 of 2)
Gene lists read by software from the paper's tables and supplementary files (Rummagene). Names were converted to human gene symbols, whatever the organism studied; row order is not kept.

Column: DataSheet1.xlsx-S7-Unnamed_24
Caption: Click here for additional data file
Genes (26): BCAN, BGLAP, CCT3, CRABP2, GLMP, GPATCH4, HAPLN2, HDGF, IQGAP3, ISG20L2, MEF2D, METTL25B, MRPL24, NAXE, NES, PAQR6, PMF1, PRCC, RHBG, SEMA4A, SLC25A44, SMG5, TMEM79, TSACC, TTC24, VHLL

Column: DataSheet1.xlsx-S7-Unnamed_25
Caption: Click here for additional data file
Genes (24): ACP7, FBXO17, FBXO27, GMFG, IFNL1, IFNL2, IFNL3, IFNL4, LRFN1, MED29, MRPS12, NCCRP1, NFKBIB, PAF1, PAK4, PLEKHG2, RINL, RPS16, SAMD4B, SARS2, SIRT2, SUPT5H, SYCN, ZFP36

Column: DataSheet1.xlsx-S7-Unnamed_27
Caption: Click here for additional data file
Genes (6): DCDC1, DNAJC24, ELP4, IMMP1L, PAX6, RCN1

Column: DataSheet1.xlsx-S7-Unnamed_28
Caption: Click here for additional data file
Genes (8): ADSS1, AKT1, C14orf180, CEP170B, INF2, SIVA1, TMEM179, ZBTB42

Column: DataSheet1.xlsx-S7-Unnamed_29
Caption: Click here for additional data file
Genes (29): ANAPC2, ARRDC1, CACNA1B, CIMIP2A, CYSRT1, DPH7, EHMT1, ENTPD8, EXD3, GRIN1, LRRC26, MRPL41, NDOR1, NELFB, NOXA1, NRARP, NSMF, PNPLA7, RNF208, RNF224, SLC34A3, SSNA1, STPG3, TMEM203, TMEM210, TOR4A, TPRN, TUBB4B, ZMYND19

Column: DataSheet1.xlsx-S7-Unnamed_30
Caption: Click here for additional data file
Genes (5): C19orf12, CCNE1, PLEKHF1, POP4, VSTM2B

Column: DataSheet1.xlsx-S8-Unnamed_1
Caption: Click here for additional data file
Genes (19): CDKN2A, CDKN2B, DMRTA1, IFNA1, IFNA10, IFNA13, IFNA14, IFNA16, IFNA17, IFNA2, IFNA21, IFNA4, IFNA5, IFNA6, IFNA7, IFNA8, IFNE, KLHL9, MTAP

Column: DataSheet1.xlsx-S8-Unnamed_8
Caption: Click here for additional data file
Genes (56): CD33, CEACAM18, CLDND2, CTU1, ETFB, FPR1, FPR2, FPR3, HAS1, IGLON5, KLK10, KLK11, KLK12, KLK13, KLK14, KLK15, KLK2, KLK3, KLK4, KLK5, KLK6, KLK7, KLK8, KLK9, LIM2, NKG7, PPP2R1A, SIGLEC10, SIGLEC12, SIGLEC14, SIGLEC5, SIGLEC6, SIGLEC7, SIGLEC8, SIGLEC9, SIGLECL1, SPACA6, VSIG10L, ZNF175, ZNF350, ZNF432, ZNF480, ZNF528, ZNF534, ZNF577, ZNF578, ZNF610, ZNF613, ZNF614, ZNF615, ZNF616, ZNF649, ZNF766, ZNF836, ZNF841, ZNF880

Column: DataSheet1.xlsx-S8-Unnamed_12
Caption: Click here for additional data file
Genes (36): ACR, ADM2, ALG12, ARSA, BRD1, CHKB, CIMAP1B, CPT1B, CRELD2, DENND6B, HDAC10, IL17REL, KLHDC7B, LMF2, MAPK11, MAPK12, MAPK8IP2, MIOX, MLC1, MOV10L1, NCAPH2, PANX2, PIM3, PLXNB2, PPP6R2, RABL2B, SBF1, SCO2, SHANK3, SYCE3, TAFA5, TRABD, TTLL8, TUBGCP6, TYMP, ZBED4

Column: DataSheet1.xlsx-S8-Unnamed_13
Caption: Click here for additional data file
Genes (134): ACTC1, AFG2B, ANKRD63, AQR, AVEN, B2M, BAHD1, BLOC1S6, BMF, BUB1B, C15orf62, CAPN3, CATSPER2, CCDC32, CCDC9B, CCNDBP1, CDAN1, CDIN1, CHAC1, CHP1, CHRM5, CHST14, CKMT1A, CKMT1B, COXFA4L3, CTDSPL2, DISP2, DLL4, DNAJC17, DPH6, DUOX1, DUOX2, DUOXA1, DUOXA2, EHD4, EIF2AK4, EIF3J, ELL3, EMC4, EMC7, EPB42, EXD1, FRMD5, FSIP1, GANC, GATM, GCHFR, GJD2, GOLGA8A, GOLGA8B, GOLM2, GPR176, HAUS2, HYPK, INAFM2, INO80, ITPKA, IVD, JMJD7, KATNBL1, KNL1, KNSTRN, LCMT2, LPCAT4, LRRC57, LTK, MAP1A, MAPDA, MAPKBP1, MEIS2, MFAP1, MGA, NDUFAF1, NOP10, NUSAP1, NUTM1, OIP5, PAK6, PATL2, PDIA3, PGBD4, PHGR1, PLA2G4B, PLA2G4D, PLA2G4E, PLA2G4F, PLCB2, PPIP5K1, PPP1R14D, RAD51, RASGRP1, RHOV, RMDN3, RPAP1, RPUSD2, RTF1, RYR3, SERF2, SERINC4, SHF, SLC12A6, SLC28A2, SLC30A4, SNAP23, SORD, SPG11, SPINT1, SPRED1, SPTBN5, SQOR, SRP14, STARD9, STRC, TERB2, TGM5, TGM7, THBS1, TMCO5A, TMEM62, TMEM87A, TP53BP1, TRIM69, TSLIG3B, TTBK2, TUBGCP4, TYRO3, UBR1, VPS18, VPS39, WDR76, ZFYVE19, ZNF106, ZNF770, ZSCAN29

Column: DataSheet1.xlsx-S8-Unnamed_16
Caption: Click here for additional data file
Genes (81): ANO9, AP2A2, ART1, ART5, ASCL2, B4GALNT4, BET1L, BRSK2, C11orf21, CARS1, CD151, CD81, CDHR5, CDKN1C, CEND1, CHID1, CHRNA10, CIMAP1A, CRACR2B, CTSD, DEAF1, DRD4, DUSP8, EPS8L2, GATD1, HRAS, IFITM1, IFITM10, IFITM2, IFITM3, IFITM5, IGF2, INS, IRF7, KCNQ1, LMNTD2, LRRC56, MOB2, MRGPRE, MRGPRG, MRPL23, MUC2, MUC5AC, MUC5B, MUC6, NAP1L4, NLRP6, NUP98, OSBPL5, PGGHG, PHLDA2, PHRF1, PIDD1, PKP3, PNPLA2, POLR2L, PRR33, PSMD13, PTDSS2, RASSF7, RIC8A, RNH1, RPLP2, SCGB1C1, SCT, SIGIRR, SIRT3, SLC25A22, SLC67A1, SYT8, TALDO1, TH, TMEM80, TNNI2, TNNT3, TOLLIP, TRPM5, TSPAN32, TSPAN4, TSSC4, ZNF195

Column: DataSheet1.xlsx-S8-Unnamed_17
Caption: Click here for additional data file
Genes (45): ACAP2, APOD, ATP13A3, ATP13A4, ATP13A5, CCDC50, CEP19, CPN2, DLG1, DYNLT2B, FAM43A, FBXO45, FGF12, GP5, HES1, LRRC15, LSG1, MB21D2, MELTF, MUC20, MUC4, NCBP2, NRROS, OPA1, OSTN, PAK2, PCYT1A, PIGX, PIGZ, PLAAT1, PPP1R2, PYDC2, RNF168, SENP5, SLC51A, SMCO1, TFRC, TM4SF19, TMEM44, TNK2, UBXN7, UTS2B, WDR53, XXYLT1, ZDHHC19

Column: DataSheet1.xlsx-S8-Unnamed_19
Caption: Click here for additional data file
Genes (81): ABCD4, ACOT1, ACOT2, ACOT4, ACOT6, ACTN1, ACYP1, ADAM20, ADAM21, ALDH6A1, ANGEL1, AREL1, BATF, BBOF1, COQ6, COX16, DCAF4, DCAF5, DLST, DNAL1, DPF3, EIF2B2, ENTPD5, ERG28, ERH, ESRRB, EXD2, FAM161B, FCF1, FLVCR2, FOS, GALNT16, GPATCH2L, HEATR4, IFT43, IRF2BPL, ISCA2, JDP2, LIN52, LRRC74A, LTBP2, MAP3K9, MED6, MIDEAS, MLH3, NEK9, NPC2, NUMB, PAPLN, PCNX1, PGF, PLEKHD1, PNMA1, PROX2, PSEN1, PTGR2, RBM25, RGS6, RIOX1, RPS6KL1, SIPA1L1, SLC10A1, SLC39A9, SLC8A3, SMOC1, SRSF5, SUSD6, SYNDIG1L, SYNJ2BP, TGFB3, TMED10, TTC9, TTLL5, VASH1, VRTN, VSX2, YLPM1, ZC2HC1C, ZFP36L1, ZFYVE1, ZNF410

Column: DataSheet1.xlsx-S8-Unnamed_21
Caption: Click here for additional data file
Genes (10): ACOT7, AJAP1, CHD5, GPR153, HES3, ICMT, KCNAB2, NPHP4, RNF207, RPL22

Column: DataSheet1.xlsx-S8-Unnamed_22
Caption: Click here for additional data file
Genes (15): ADAMTS20, ANO6, ARID2, DBX2, GXYLT1, IRAK4, NELL2, PPHLN1, PRICKLE1, PUS7L, SCAF11, TMEM117, TWF1, YAF2, ZCRB1

Column: DataSheet1.xlsx-S8-Unnamed_27
Caption: Click here for additional data file
Genes (128): A1BG, AURKC, BRSK1, C19orf18, CCDC106, CHMP2A, COX6B2, DNAAF3, DUXA, EPN1, EPS8L1, FIZ1, GALP, GARIN5B, GP6, HSPBP1, IL11, ISOC2, KMT5C, MZF1, NAT14, NLRP11, NLRP13, NLRP2, NLRP4, NLRP5, NLRP7, NLRP8, NLRP9, PEG3, PPP1R12C, PPP6R1, PTPRH, RDH13, RFPL4A, RFPL4AL1, RPL28, RPS5, SBK2, SBK3, SHISA7, SLC27A5, SMIM17, SSC5D, SYT5, TMEM150B, TMEM190, TMEM238, TMEM86B, TNNI3, TNNT1, TRIM28, U2AF2, UBE2M, UBE2S, USP29, VN1R1, ZBTB45, ZFP28, ZIK1, ZIM2, ZIM3, ZNF132, ZNF134, ZNF135, ZNF154, ZNF17, ZNF211, ZNF256, ZNF264, ZNF274, ZNF304, ZNF324, ZNF324B, ZNF329, ZNF416, ZNF417, ZNF418, ZNF419, ZNF444, ZNF446, ZNF460, ZNF470, ZNF471, ZNF497, ZNF524, ZNF530, ZNF543, ZNF544, ZNF547, ZNF548, ZNF549, ZNF550, ZNF551, ZNF552, ZNF579, ZNF580, ZNF581, ZNF582, ZNF583, ZNF584, ZNF586, ZNF587, ZNF587B, ZNF606, ZNF628, ZNF667, ZNF671, ZNF71, ZNF749, ZNF772, ZNF773, ZNF776, ZNF784, ZNF787, ZNF8, ZNF805, ZNF814, ZNF835, ZNF837, ZNF865, ZSCAN1, ZSCAN18, ZSCAN22, ZSCAN4, ZSCAN5A, ZSCAN5B, ZSCAN5C

Column: DataSheet1.xlsx-S8-Unnamed_28
Caption: Click here for additional data file
Genes (10): APOLD1, CDKN1B, CREBL2, DDX47, FAM234B, GPR19, GPRC5A, GPRC5D, GSG1, HEBP1

Column: DataSheet1.xlsx-S8-Unnamed_30
Caption: Click here for additional data file
Genes (34): ADAMTS16, AHRR, BRD9, CCDC127, CEP72, CLPTM1L, EXOC3, ICE1, IRX1, IRX2, IRX4, LPCAT1, LRRC14B, MED10, MRPL36, NDUFS6, NKD2, NSUN2, PDCD6, PLEKHG4B, SDHA, SLC12A7, SLC6A18, SLC6A19, SLC6A3, SLC9A3, SRD5A1, TENT4A, TERT, TPPP, TRIP13, UBE2QL1, ZDHHC11, ZDHHC11B

Column: DataSheet1.xlsx-S8-Unnamed_31
Caption: Click here for additional data file
Genes (34): ADNP2, ATP9B, C18orf63, CBLN2, CCDC102B, CD226, CNDP1, CNDP2, CTDP1, CYB5A, DIPK1C, DOK6, FBXO15, GALR1, HSBP1L1, KCNG2, MBP, NETO1, NFATC1, PARD6G, PTGR3, RBFA, RTTN, SALL3, SLC66A2, SMIM21, SOCS6, TIMM21, TMX3, TSHZ1, TXNL4A, ZNF236, ZNF407, ZNF516

Column: DataSheet1.xlsx-S8-Unnamed_32
Caption: Click here for additional data file
Genes (154): ABRACL, ADAT2, ADGB, ADGRG6, AHI1, AIG1, AKAP7, ALDH8A1, ARFGEF3, ARG1, ARHGAP18, ASF1A, BCLAF1, C6orf58, CALHM4, CALHM5, CALHM6, CCDC28A, CCN2, CCN6, CENPW, CEP85L, CITED2, CLVS2, COL10A1, CTAGE9, DCBLD1, DSE, ECHDC1, ECT2L, ENPP1, ENPP3, EPB41L2, EPM2A, EYA4, FABP7, FAM162B, FAM184A, FAM229B, FBXO30, FRK, FUCA2, FYN, GJA1, GJE1, GOPC, GPRC6A, GRM1, GTF3C6, HBS1L, HDAC2, HDDC2, HEBP2, HECA, HEY2, HINT3, HIVEP2, HS3ST5, HSF2, IFNGR1, IL20RA, IL22RA2, KIAA0408, KPNA5, L3MBTL3, LAMA2, LAMA4, LTV1, MAN1A1, MAP3K5, MAP7, MARCKS, MCM9, MED23, MOXD1, MTCL3, MTFR2, MYB, NCOA7, NHSL1, NKAIN2, NMBR, NT5DC1, NUS1, OLIG3, OR2A4, PBOV1, PDE7B, PERP, PEX3, PEX7, PHACTR2, PKIB, PLAGL1, PLN, PTPRK, RAB32, REPS1, REV3L, RFPL4B, RFX6, RNF146, RNF217, ROS1, RPF2, RPS12, RSPH4A, RSPO3, RWDD1, SAMD3, SERINC1, SF3B5, SGK1, SHPRH, SLC16A10, SLC18B1, SLC2A12, SLC35D3, SLC35F1, SLC60A2, SMLR1, SMPDL3A, STX11, STX7, STXBP5, TAAR1, TAAR2, TAAR5, TAAR6, TAAR8, TAAR9, TBC1D32, TBPL1, TCF21, THEMIS, TMEM200A, TMEM244, TNFAIP3, TPD52L1, TRAF3IP2, TRAPPC3L, TRDN, TRMT11, TSPYL1, TSPYL4, TUBE1, TXLNB, UTRN, VGLL2, VNN1, VNN2, VTA1, ZC2HC1B, ZUP1

Column: DataSheet1.xlsx-S8-Unnamed_33
Caption: Click here for additional data file
Genes (50): ACSM1, ACSM3, ANKS4B, AQP8, ARHGAP17, C16orf82, CACNG3, CDR2, CHP2, COG7, CRYM, DCTN5, DCUN1D3, DNAH3, EARS2, EEF2K, ERI2, ERN2, GGA2, HS3ST2, HS3ST4, IGSF6, LCMT1, LDAF1, LYRM1, METTL9, MOSMO, NDUFAB1, NPIPB3, NPIPB4, NPIPB5, OTOA, PALB2, PDZD9, PLK1, POLR3E, PRKCB, RBBP6, SCNN1B, SCNN1G, SDR42E2, SLC5A11, THUMPD1, TNRC6A, UBFD1, UQCRC2, USP31, VWA3A, ZKSCAN2, ZP2

Column: DataSheet1.xlsx-S8-Unnamed_36
Caption: Click here for additional data file
Genes (72): ACBD3, AIDA, ANGEL2, ATF3, BATF3, BPNT1, BROX, C1orf115, CAPN2, CAPN8, CCDC185, CENPF, CNIH3, CNIH4, DEGS1, DISP1, DNAH14, DUSP10, ENAH, EPHX1, EPRS1, ESRRG, FAM177B, FBXO28, FLVCR1, GARIN4, GPATCH2, H3-3A, HHIPL2, HLX, IARS2, ITPKB, KCNK2, KCTD3, LBR, LEFTY1, LEFTY2, LIN9, LYPLAL1, MARK1, MIA3, MIXL1, NENF, NSL1, NVL, PACC1, PARP1, PPP2R5A, PROX1, PSEN2, PTPN14, PYCR2, RAB3GAP2, RPS6KC1, RRP15, SDE2, SLC30A10, SMYD2, SPATA17, SPATA45, SRP9, STUM, SUSD4, TAF1A, TATDN3, TGFB2, TLR5, TMEM63A, TP53BP2, USH2A, VASH2, WDR26

Column: DataSheet1.xlsx-S8-Unnamed_37
Caption: Click here for additional data file
Genes (9): AHCTF1, CNST, SCCPDH, SMYD3, TFB2M, ZNF124, ZNF669, ZNF670, ZNF695

Column: DataSheet1.xlsx-S8-Unnamed_39
Caption: Click here for additional data file
Genes (64): ADCK5, ARHGAP39, BOP1, C8orf33, C8orf82, CATSPERQ, CCDC166, COMMD5, CPSF1, CYC1, DGAT1, EEF1D, EPPK1, EXOSC4, FBXL6, FOXH1, GFUS, GPAA1, GPT, GRINA, GSDMD, HGH1, HSF1, KIFC2, LRRC14, LRRC24, MAF1, MAFA, MAPK15, MROH1, MROH6, NAPRT, NRBP2, OPLAH, PARP10, PLEC, PPP1R16A, PUF60, PYCR3, RECQL4, RPL8, SACK1H, SCRIB, SCRT1, SCX, SHARPIN, SLC33A2, SLC39A4, SLC52A2, SPATC1, TIGD5, TONSL, VPS28, WDR97, ZC3H3, ZFTRAF1, ZNF16, ZNF250, ZNF251, ZNF34, ZNF517, ZNF623, ZNF7, ZNF707

Column: DataSheet1.xlsx-S8-Unnamed_40
Caption: Click here for additional data file
Genes (129): ACSF3, ADAD2, ADAMTS18, ADAT1, ANKRD11, APRT, ATMIN, ATP2C2, BANP, BCAR1, BCO1, C16orf46, C16orf95, CA5A, CBFA2T3, CDH13, CDH15, CDK10, CDT1, CDYL2, CENPN, CFDP1, CHMP1A, CHST5, CHST6, CIBAR2, CLEC18B, CLEC3A, CLMB, CMC2, CMIP, CNTNAP4, COTL1, COX4I1, CPNE7, CRISPLD2, CTRB1, CTRB2, CTU2, CYBA, DBNDD1, DEF8, DNAAF1, DPEP1, DRC4, DYNLRB2, EMC8, FA2H, FANCA, FBXO31, FOXC2, FOXF1, FOXL1, GABARAPL2, GALNS, GAN, GCSH, GINS2, GLG1, GSE1, HSBP1, HSD17B2, HSDL1, IL17C, IRF8, JPH3, KARS1, KCNG4, KIAA0513, KLHDC4, KLHL36, LDHD, MAF, MAP1LC3B, MBTPS1, MC1R, MEAK7, MLKL, MLYCD, MON1B, MPHOSPH6, MTHFSD, MVD, NECAB2, NPIPB15, NUDT7, OSGIN1, PABPN1L, PIEZO1, PKD1L2, PLCG2, PRDM7, PSMD7, RFWD3, RNF166, RPL13, SDR42E1, SLC22A31, SLC38A8, SLC7A5, SNAI3, SPATA2L, SPATA33, SPG7, SPIRE2, SYCE1L, TAF1C, TCF25, TERF2IP, TMEM170A, TMEM231, TRAPPC2L, TUBB3, USP10, VAT1L, VPS9D1, WDR59, WFDC1, WWOX, ZC3H18, ZCCHC14, ZDHHC7, ZFHX3, ZFP1, ZFPM1, ZNF276, ZNF469, ZNF778, ZNRF1

Column: DataSheet1.xlsx-S8-Unnamed_41
Caption: Click here for additional data file
Genes (6): AMBRA1, CHRM4, CREB3L1, DGKZ, MDK, PHF21A

Column: DataSheet1.xlsx-S8-Unnamed_43
Caption: Click here for additional data file
Genes (254): ABCD4, ACOT1, ACOT2, ACOT4, ACOT6, ACTN1, ACYP1, ADAM20, ADAM21, ADCK1, ADSS1, AHNAK2, AHSA1, AK7, AKT1, ALDH6A1, ALKBH1, AMN, ANGEL1, ANKRD9, AREL1, ASB2, ASPG, ATG2B, ATP5MJ, ATXN3, BAG5, BATF, BBOF1, BCL11B, BDKRB1, BDKRB2, BEGAIN, BRF1, BTBD6, BTBD7, C14orf132, C14orf180, CALM1, CATSPERB, CCDC197, CCDC85C, CCDC88C, CCNK, CDC42BPB, CDCA4, CEP128, CEP170B, CHGA, CINP, CIPC, CKB, CLBA1, CLMN, COA8, COQ6, COX16, COX8C, CPSF2, CRIP1, CRIP2, CYP46A1, DCAF4, DCAF5, DDX24, DEGS2, DGLUCY, DICER1, DIO2, DIO3, DLK1, DLST, DNAL1, DPF3, DYNC1H1, EFCAB11, EIF2B2, EIF5, EML1, EML5, ENTPD5, ERG28, ERH, ESRRB, EVL, EXD2, EXOC3L4, FAM161B, FAM181A, FBLN5, FCF1, FLRT2, FLVCR2, FOS, FOXN3, GALC, GALNT16, GLRX5, GOLGA5, GON7, GPATCH2L, GPR132, GPR65, GPR68, GSC, GSKIP, GSTZ1, GTF2A1, HEATR4, HHIPL1, HSP90AA1, IFI27, IFI27L1, IFI27L2, IFT43, INF2, IRF2BPL, ISCA2, ISM2, ITPK1, JAG2, JDP2, KCNK10, KCNK13, KIF26A, KLC1, LGMN, LIN52, LRRC74A, LTBP2, LYSET, MAP3K9, MARK3, MED6, MIDEAS, MLH3, MOAP1, MOK, MTA1, NDUFB1, NEK9, NGB, NOXRED1, NPC2, NRDE2, NRXN3, NUDT14, NUMB, OTUB2, PACS2, PAPLN, PAPOLA, PCNX1, PGF, PLD4, PLEKHD1, PNMA1, POMT2, PPP1R13B, PPP2R5C, PPP4R3A, PPP4R4, PRIMA1, PROX2, PSEN1, PSMC1, PTGR2, PTPN21, RBM25, RCOR1, RD3L, RGS6, RIN3, RIOX1, RPS6KA5, RPS6KL1, RTL1, SAMD15, SEL1L, SERPINA1, SERPINA10, SERPINA11, SERPINA12, SERPINA3, SERPINA4, SERPINA5, SERPINA6, SERPINA9, SETD3, SIPA1L1, SIVA1, SLC10A1, SLC24A4, SLC25A29, SLC25A47, SLC39A9, SLC8A3, SLIRP, SMOC1, SNW1, SPATA7, SPTLC2, SRSF5, STON2, SUSD6, SYNDIG1L, SYNE3, SYNJ2BP, TC2N, TCL1A, TCL1B, TDP1, TDRD9, TECPR2, TEDC1, TEX22, TGFB3, TMED10, TMED8, TMEM121, TMEM179, TMEM63C, TNFAIP2, TRAF3, TRIP11, TRMT61A, TSHR, TTC7B, TTC8, TTC9, TTLL5, TUNAR, UBR7, UNC79, VASH1, VIPAS39, VRK1, VRTN, VSX2, WARS1, WDR20, WDR25, XRCC3, YLPM1, YY1, ZBTB42, ZC2HC1C, ZC3H14, ZDHHC22, ZFP36L1, ZFYVE1, ZFYVE21, ZNF410, ZNF839

Column: DataSheet1.xlsx-S8-Unnamed_44
Caption: Click here for additional data file
Genes (6): DYRK2, IFNG, IL22, IL26, RAP1B, SAXO6

Column: DataSheet1.xlsx-S8-Unnamed_45
Caption: Click here for additional data file
Genes (63): ADTRP, BLOC1S5, BMP6, BPHL, C6orf52, CAGE1, CDYL, DSP, DUSP22, ECI2, EDN1, EEF1E1, ELOVL2, EXOC2, F13A1, FAM217A, FAM50B, FARS2, FOXC1, FOXF2, FOXQ1, GCM2, GCNT2, GFOD1, GMDS, HIVEP1, HUS1B, IRF4, LY86, LYRM4, MAK, MYLK4, NEDD9, NQO2, NRN1, PAK1IP1, PHACTR1, PPP1R3G, PRP4K, PSMG4, PXDC1, RIOK1, RIPK1, RPP40, RREB1, SERPINB1, SERPINB6, SERPINB9, SLC22A23, SLC35B3, SMIM13, SNRNP48, SSR1, SYCP2L, TBC1D7, TFAP2A, TMEM14B, TMEM14C, TMEM170B, TUBB2A, TUBB2B, TXNDC5, WRNIP1
